Source: Rummagene, which extracts columns of genes from supplementary tables. Genes are given as human symbols even where the study used another organism, and not in the table's order.

Genes (16): PRR5L, SLC22A31, DPP6, LRAT, RASL11B, ICA1, PLAC9, CD4, KRT18, HS3ST3B1, DLGAP1, MAN1C1, PRDM6, ZNF728, KRABD3, CD8B2
Column: 41388_2024_3270_MOESM2_ESM.pdf-5-Unnamed_0

Genes (23): RRM2, LPCAT1, H2AC16, MFHAS1, ATAD5, ZNF888, SLC16A3, METRNL, H2AC11, CLDN4, PDZD2, H2BC13, MSC, NFASC, TBC1D14, IGF2BP3, NINJ2, H2BC11, UBE2D2, SMTNL2, QTGAL, OLFML2A, UBC
Column: 41388_2024_3270_MOESM2_ESM.pdf-6-Unnamed_0

Paper: PMC11976292
